Source: Rummagene, which extracts columns of genes from supplementary tables. Genes are given as human symbols even where the study used another organism, and not in the table's order.

Genes (6): CAVIN2 HNRNPA2B1 HNRNPUL1 RBMX SSB STAU1
Column: ADVS-11-2304222-s001.pdf-3-miR-1246_variant

Genes (8): ARG1 CCL2 CCL20 CCL24 CSF1 CXCL12 CXCL13 KLF4
Column: ADVS-11-2304222-s001.pdf-4-GeneName

Genes (11): CCL5 CCL8 CD163 CD40 CD74 CXCL10 CXCL8 IDO1 IL1B IL23A PTGS2
Column: ADVS-11-2304222-s001.pdf-5-CD86

Genes (15): CD81 CD86 DIS3L2 GAPDH METTL3 MRC1 MVP NLRP3 SNRPB TNFAIP3 TRAF6 TSG101 TUT4 TUT7 YBX1
Column: ADVS-11-2304222-s001.pdf-10-Protein_name

Paper: PMC11022710
